Paper: PMC10300220
Source: Rummagene, which extracts columns of genes from supplementary tables. Genes are given as human symbols even where the study used another organism, and not in the table's order.

Column: mmc1.docx-1-Table_S2_Bond_Lengths_for_4_4
Caption: Multimedia component 1
Genes (7): C3, C4A, C5, C7, PLAC8, SUPT20H, TBL1XR1

Column: mmc1.docx-1-Table_S2_Bond_Lengths_for_4_5
Caption: Multimedia component 1
Genes (9): BBS9, C2, C4A, C5, C6, C7, NUCLEOLIN, SUPT20H, TBL1XR1

Column: mmc1.docx-2-Table_S3_Bond_Angles_for_4_6
Caption: Multimedia component 1
Genes (6): C4A, C5, C6, C7, SUPT20H, TBL1XR1

Column: mmc1.docx-2-Table_S3_Bond_Angles_for_4_7
Caption: Multimedia component 1
Genes (11): BBS9, C12orf57, C3, C4A, C5, C6, C7, C9, NUCLEOLIN, PLAC8, SUPT20H

Column: mmc1.docx-3-Table_S4_Torsion_Angles_for_4_7
Caption: Multimedia component 1
Genes (7): C12orf57, C3, C5, C7, C9, PLAC8, SUPT20H

Column: mmc1.docx-5-Table_S6_Bond_Lengths_for_5_1
Caption: Multimedia component 1
Genes (8): C12orf57, C2, C3, C5, C9, PLAC8, SUPT20H, TBL1XR1

Column: mmc1.docx-5-Table_S6_Bond_Lengths_for_5_4
Caption: Multimedia component 1
Genes (7): C12orf57, C2, C5, C6, C9, SUPT20H, TBL1XR1

Column: mmc1.docx-6-Table_S7_Bond_Angles_for_5_2
Caption: Multimedia component 1
Genes (8): C12orf57, C2, C3, C4A, C9, PLAC8, SUPT20H, TBL1XR1

Column: mmc1.docx-6-Table_S7_Bond_Angles_for_5_5
Caption: Multimedia component 1
Genes (9): BBS9, C12orf57, C2, C3, C5, C6, C7, NUCLEOLIN, SUPT20H

Column: mmc1.docx-6-Table_S7_Bond_Angles_for_5_6
Caption: Multimedia component 1
Genes (6): C2, C3, C5, C6, C7, TBL1XR1

Column: mmc1.docx-6-Table_S7_Bond_Angles_for_5_7
Caption: Multimedia component 1
Genes (8): C12orf57, C4A, C6, C7, C9, NUCLEOLIN, PLAC8, SUPT20H

Column: mmc1.docx-7-Table_S8_Torsion_Angles_for_5_2
Caption: Multimedia component 1
Genes (6): C12orf57, C2, C9, PLAC8, SUPT20H, TBL1XR1

Column: mmc1.docx-7-Table_S8_Torsion_Angles_for_5_6
Caption: Multimedia component 1
Genes (7): C12orf57, C2, C3, C4A, C5, C9, SUPT20H

Column: mmc1.docx-7-Table_S8_Torsion_Angles_for_5_8
Caption: Multimedia component 1
Genes (8): C12orf57, C2, C3, C5, C6, C7, C9, PLAC8

Column: mmc1.docx-13-Table_S14_Bond_Lengths_for_7_4
Caption: Multimedia component 1
Genes (7): C2, C4A, C5, C6, C9, PLAC8, SUPT20H

Column: mmc1.docx-13-Table_S14_Bond_Lengths_for_7_5
Caption: Multimedia component 1
Genes (9): BBS9, C3, C5, C6, C7, C9, NUCLEOLIN, PLAC8, TBL1XR1

Column: mmc1.docx-14-Table_S15_Bond_Angles_for_7_5
Caption: Multimedia component 1
Genes (8): BBS9, C2, C3, C5, C6, C7, C9, NUCLEOLIN

Column: mmc1.docx-14-Table_S15_Bond_Angles_for_7_6
Caption: Multimedia component 1
Genes (9): C2, C3, C4A, C5, C6, C7, C9, PLAC8, SUPT20H

Column: mmc1.docx-14-Table_S15_Bond_Angles_for_7_7
Caption: Multimedia component 1
Genes (9): BBS9, C3, C4A, C6, C7, C9, PLAC8, SUPT20H, TBL1XR1

Column: mmc1.docx-15-Table_S16_Torsion_Angles_for_7_6
Caption: Multimedia component 1
Genes (7): C3, C4A, C5, C9, NUCLEOLIN, SUPT20H, TBL1XR1

Column: mmc1.docx-15-Table_S16_Torsion_Angles_for_7_7
Caption: Multimedia component 1
Genes (7): C12orf57, C2, C4A, C5, C6, C9, SUPT20H

Column: mmc1.docx-15-Table_S16_Torsion_Angles_for_7_8
Caption: Multimedia component 1
Genes (7): C3, C5, C6, C7, C9, PLAC8, SUPT20H

Column: mmc1.docx-17-Table_S18_Bond_Lengths_for_8_4
Caption: Multimedia component 1
Genes (6): C2, C4A, C5, C6, C9, TBL1XR1

Column: mmc1.docx-17-Table_S18_Bond_Lengths_for_8_5
Caption: Multimedia component 1
Genes (9): BBS9, C2, C3, C5, C6, C7, C9, NUCLEOLIN, TBL1XR1

Column: mmc1.docx-18-Table_S19_Bond_Angles_for_8_6
Caption: Multimedia component 1
Genes (9): C12orf57, C2, C3, C4A, C5, C6, C7, C9, TBL1XR1

Column: mmc1.docx-19-Table_S20_Torsion_Angles_for_8_6
Caption: Multimedia component 1
Genes (7): C12orf57, C2, C3, C4A, C5, C9, PLAC8

Column: mmc1.docx-19-Table_S20_Torsion_Angles_for_8_8
Caption: Multimedia component 1
Genes (9): C12orf57, C2, C3, C5, C6, C7, C9, PLAC8, TBL1XR1
